Source: Rummagene, which extracts columns of genes from supplementary tables. Genes are given as human symbols even where the study used another organism, and not in the table's order.

Genes (6): C7 C4A C5 C3 C2 C6
Column: main.nxml--Code
Caption: Sample consisted of seven CSPs from six universities (See **Table 1**)  Demographics of CSPsC1C2C3C4C5C6C7

Paper: PMC8777146
